Paper: PMC7005527
Source: Rummagene, which extracts columns of genes from supplementary tables. Genes are given as human symbols even where the study used another organism, and not in the table's order.

Column: fphar-10-01584.nxml--Gene
Caption: analyzed in triplicate, normalized to GAPDH. All the PCR primers used are listed in **Table 1**  Primers used for RT-qPCRFoxp3RORγt RORγtCCR2CCL2IL-1βTNF-αMMP-2MMP-9GAPDH
Genes (5): CCL2, CCR2, GAPDH, MMP2, MMP9
